Source: Rummagene, which extracts columns of genes from supplementary tables. Genes are given as human symbols even where the study used another organism, and not in the table's order.

Genes (15): AR HSP90AA1 TOP2A TGFB1 IL1B JUN BCL2 PRSS1 TERT IL6 TNF EGF ESR1 BCL2L11 EGFR
Column: fphar-15-1389221.nxml-TABLE_2-Gene_Symbol

Genes (15): SMAD4 AKT1 SHH SRC BRAF MAPK3 GOT1 MAPK1 MTOR CASP8 NFE2L2 PPARG IL2 VEGFA BAX
Column: fphar-15-1389221.nxml-TABLE_2-Gene_Symbol_1

Genes (165): NFKBIA PTGS2 KCNMA1 IGF1 FOXO3 BMP2 IL6 GATA4 CYP11A1 SIRT1 NOG NQO2 CD38 CYP7A1 F2 IL2 TIMP1 APP ABCB11 MTOR JUN EGFR ALOX5 TGFB1 MKI67 CASP3 PGR SLCO1B3 F10 SMO RPS6KA3 CA12 AKR1B1 CBR1 SULT1A1 SLC10A1 UGT1A6 SLC17A7 TNF ADORA1 NCOA2 PPARGC1A NR5A1 BCL2 CASP8 UGT1A1 ALPL CYCS GLI1 AKR1C3 MYH6 SPP1 MAPK1 NOX4 BAX CA2 TNFSF11 NR1H4 PTPN1 SIRT3 EGF CYP2E1 GOT1 CARTPT DPP4 NOS3 PRSS1 SOD2 ADRB1 ID1 PPARG ABCC2 ADRB2 BIRC5 SULT2A1 SP1 NLRP3 SP3 ADRA2A BACE1 KDR ACHE BMP4 P2RX7 AR MAPK14 SRC TNFRSF11B BCL2L11 CA7 PLAU TNFRSF1A UGT1A10 MAPK3 VCAM1 SLC29A1 SMAD6 XDH NR0B2 MEF2C CAT SMAD4 SLC5A1 AHR ZBTB10 MYL2 NKX2-5 NMUR2 PRIMA1 PDE5A AKT1S1 CA4 HSP90AA1 F7 GPT HSPA5 ALDH2 GSK3B CCNA2 ADRA2C CREB1 CASP1 MUC5AC CALM2 PDCD4 PIM1 SCN5A SLCO2B1 TH NOS1 MMP9 FOS BGLAP RELA PPARA RXRA BRAF PTGS1 COL1A2 TFF1 VEGFA NFE2L1 CA1 ADRA1B CASP9 MUC5B F2R SHC1 TOP2A PDPK1 NFE2L2 SLC2A2 RUNX2 IL1B ESR1 SP4 KCNH2 SHH HSD3B1 TERT AKT1 CDK2 PARP1 NOS2 AURKB
Column: Table1.xlsx-Sheet1-Unnamed_1

Paper: PMC11246921
